Source: Rummagene, which extracts columns of genes from supplementary tables. Genes are given as human symbols even where the study used another organism, and not in the table's order.

Genes (183): AATF, ACTB, AEN, AIFM1, AIFM2, AIFM3, AMBRA1, API5, AREL1, ATG10, ATG101, ATG12, ATG13, ATG14, ATG16L1, ATG16L2, ATG2A, ATG2B, ATG3, ATG4A, ATG4B, ATG4C, ATG4D, ATG5, ATG7, ATG9A, ATG9B, AVEN, B2M, B3GAT1, BAD, BCL2L10, BCL2L11, BCL2L13, BCL2L14, BDNF, BECN1, BFAR, BIK, CAAP1, CASP3, CASP8, CCAR2, CCL11, CCL2, CCL3, CCL5, CCL7, CCR7, CD14, CD19, CD247, CD27, CD274, CD33, CD36, CD38, CD3D, CD3E, CD3G, CD4, CD40, CD40LG, CD69, CD8A, CDIP1, CFLAR, CIAPIN1, CIDEA, CIDEB, CIDEC, CR2, CSF1, CSF2, CSF3, CTLA4, CXCL1, CXCL10, CXCL12, CXCL5, CXCL8, CXCL9, DAD1, DDIAS, DRAM1, DRAM2, ECSCR, EGF, EPG5, FASLG, FCGR3A, FGF2, GAPDH, GUSB, GZMB, HGF, HLA-DRA, HMBS, HPRT1, ICAM1, IFNA1, IFNA2, IFNB1, IFNG, IL10, IL12A, IL12B, IL13, IL15, IL17A, IL17F, IL18, IL1A, IL1B, IL1RN, IL2, IL21, IL22, IL23A, IL27, IL2RA, IL31, IL4, IL5, IL6, IL7, IL7R, IL9, KITLG, LAMP1, LEP, LIF, LMTK1, LTA, MOAP1, MS4A1, MTCL2, NAIF1, NAIP, NCAM1, NGF, NOL3, PAWR, PDCD1, PDCD10, PDCD11, PDCD1LG2, PDCD2, PDCD2L, PDCD5, PDCD6, PDCD6IP, PDCD7, PDGFB, PERP, PGK1, PPIA, PRF1, PTPRC, RETN, RPLP0, SDHA, SERPINE1, SIVA1, SYVN1, TBP, TFRC, TGFA, TGFB1, THAP1, THAP2, THAP3, TNF, TNFSF10, TP53AIP1, TRIAP1, ULK1, ULK2, VCAM1, VEGFA, VEGFD, XIAP, YWHAZ
Column: 41598_2020_74274_MOESM3_ESM.csv--gene_symbol
Caption: conditions revealed no statistically significant genes in any of the gene sets (Supplemental Table **1**)  Supplementary Information 2

Paper: PMC7566484
